Paper: PMC1914088
Gene lists read by software from the paper's tables and supplementary files (Rummagene). Names were converted to human gene symbols, whatever the organism studied; row order is not kept.

Column: 1471-2105-8-218.nxml--Symbol
Caption: these genes with colorectal cancer and summarized the annotations of these genes in Table **2**  Descriptions of 8 genes which were selected from AB' but A or BMYLKGPM6AMYO1CFNBP1PPP1R12BMYH11CDC42EP3
Genes (7): CDC42EP3 FNBP1 GPM6A MYH11 MYLK MYO1C PPP1R12B
